Gene lists read by software from the paper's tables and supplementary files (Rummagene). Names were converted to human gene symbols, whatever the organism studied; row order is not kept.

Genes (7): AR, HSP90AA1, HSP90AB1, MAPK3, PPARG, PTGS2, STAT3
Column: fmed-12-1616886.nxml-TABLE_1-Target

Paper: PMC12535998
